Paper: PMC12830621
Gene lists read by software from the paper's tables and supplementary files (Rummagene). Names were converted to human gene symbols, whatever the organism studied; row order is not kept.

Column: 41467_2025_67611_MOESM11_ESM.xlsx-Sheet1-Suppl_Data-9_Common_differentially_up-regulated_genes_in_high_vs_low_Mecom_MECOM_mouse_KME_AML_cells_and_human_AML_from_4_public_databases
Genes (477): GAB1 EXOSC1 UMPS RPS3A OTUD5 TIMM9 NRDC CLEC1B LPIN2 DDX1 EIF4B DQX1 LIMA1 WDR75 LIPE RSPH1 ATP2C1 SENP7 PIK3R5 MCCC1 PDLIM2 CALCRL TMEM177 SEZ6L2 BTBD7 NAP1L1 WDR19 WDSUB1 ZNHIT6 MINPP1 FASTKD2 COG4 SLC6A13 SCML2 TGM2 RAB11A SNAP23 AIF1 ZNF266 TEFM MOB3C CABLES2 REXO2 NIT2 CPSF3 DNASE1L2 SLC6A12 COQ9 FPR1 IDNK DNAJB5 SH2D3C SYP WRN TMEM218 DNAJC6 SFN EEF1B2 IL1B INPP5F LRRC58 TESK2 TSPAN2 UPF2 FMO5 FNIP2 DHX34 ZMYM4 SNED1 SH3BP4 HSP90AB1 BCL11A ASH2L ZMAT1 HPRT1 RBM4B OAS3 RPL12 FOXO3B NFKB2 DCAF8 CLNS1A CCDC122 TPST2 GNA11 QSER1 NEURL1B TRAPPC8 ADH5 ACADM AGFG2 GRAP2 FRYL TAF9B HEATR6 UBLCP1 SAV1 PIGV SCARF1 FAN1 LYRM2 RAPGEF2 HACD4 KPNA4 EHBP1L1 GLOD4 RNF145 VWA8 XPO6 PHC1 MFSD2B SPART ZNF24 CFAP44 WBP1 PTRH2 ORC3 FBXO28 C9orf85 RASGEF1A MPHOSPH10 EPSTI1 RPAP3 RFT1 TBC1D19 HEMK2 SLC35D1 NCK1 WDR35 TAF1D MIF PARP1 CZIB CDK6 FADS1 MDM2 CDC16 IFT88 MTHFD2L C5AR1 SUSD5 GAMT KIAA0513 RSL1D1 MED12L AGL SLC39A3 CPAP MON2 CDKN2D MAP3K5 CD9 FAM110A MMP28 DOCK1 GUF1 TRIM45 TFPI2 PDLIM7 LMAN2L ZNF182 MRPL45 ADPRM RGS3 ZBTB37 AGAP1 DENR MRPL19 MAP2K4 IMPDH2 ZNF426 PAPOLG PPID GPBP1L1 PCCB ELP2 ARL14EP PARS2 TRUB1 RBM43 BBS12 RBPMS G0S2 PCDH7 GP9 IL15 MRPL50 HERC6 SIGLEC1 IL12RB2 ST3GAL4 DECR1 RPL22 ZNF608 MPRIP CUL5 RALB GSTCD INPP4B BEND4 DEDD KIFAP3 SPG11 TM6SF1 SLC16A14 IL16 ABI2 FHOD1 PBX1 GLMN TUBGCP4 NOL8 ATP6V0A2 FCHO2 LTB CNST PUS7L NIPSNAP1 HSD17B12 GNG11 MECOM EHBP1 RPL41 NUAK1 TTC33 ENOPH1 FNBP1 RHOV ZDHHC18 ORC5 SNAPC3 CXCR2 GSTM3 EXOSC3 NUDCD1 ZNF226 FOXRED2 ZNF541 ACACA PPP1R9A REM1 TCF4 ANO10 SLC35A5 MRPS27 DPH6 AP5M1 PABPC1L RHOF SERPINE2 SLC41A3 RFX2 MRPL16 ADGRG1 XAF1 TMEM9 SSB NENF AGAP2 GNL3 SNRPD2 RB1 RBMX RPS6KC1 EGFL8 SINHCAF STXBP3 RPL15 AASDHPPT DNA2 WDR44 IFT52 VPS50 C2orf68 TIMCC FBXW4 ADAM8 ZNF146 RALA BMP2K CEP57L1 ENTR1 N4BP2L1 DPH5 KDM1B COX20 ZFAND1 PTER SEMA4F SLAMF8 CCDC138 CX3CR1 KMT5B THYN1 TRMT5 PGLYRP1 TTC39B TARBP1 RPL10A TMEM184C SH3BP5 PRMT6 YARS2 ZNF202 CBR4 TSPAN17 DHRS11 SMIM5 JAGN1 TUBA1A KIDINS220 SIPA1 PITRM1 PSD2 MRPL42 ARL1 KLHL6 ZNF287 ATF7IP KCNJ10 TALDO1 POGLUT1 CA2 KRCC1 MSI2 INTS6L DNAJC10 PKDCC HDHD2 PACS2 MTAP GTF3C3 FOCAD RDM1 APPBP2 SMIM10L1 SPATS2 MLLT3 G3BP1 ST13 CEP290 PDCD2 FASTKD1 OSTC JRKL TSPAN13 ORC2 RCHY1 EBPL BEX3 BCL2L2 PREX1 STK10 SELENON STYK1 SLC37A1 SLC48A1 ALDH6A1 LRRC28 PACRGL THG1L CMTR2 CCDC90B ZNF32 LZTFL1 HINT1 ADGRG6 FUBP3 BANK1 DGKA RRN3 CCND3 RNF220 KRI1 UBE2L6 NUDT2 RECQL5 ALKBH8 TMEM69 TMEM135 RTL5 PRKD2 TREML2 MAP4K2 BCL9 MSTO1 RRAGB DNAJC16 CDC42SE1 HACD1 VPS13B C3 MTRF1 CD40 MED31 TRIM32 KLHL12 NIFK ARG2 MTMR4 ARMCX1 LANCL1 DHCR24 ACTL6A LRRK2 FKBP3 TOMM70 VSIG10L PIAS3 PDLIM5 PROM1 ATP7A MMP9 PIK3CB ACSF2 GALNT7 TMA16 PPM1H TMEM65 ALDH5A1 ELP3 KLHL28 EIF3E KALRN SEC14L1 HDDC2 LARP4 PHLPP1 ZSCAN29 LMO4 DTD2 FAM120B CAPN11 SMPD2 MTHFR LRATD2 MTF2 PTGS1 SLC46A3 NXN MSH2 KLHDC2 LRRFIP2 PREPL CDPF1 PTGES LRIG2 ABCE1 SIRT5 TAF8 CCT4 PSTPIP2 DYNC2LI1 ITPKC RIN3 TMEM144 PIK3C3 NMNAT3 PCBD2 ZNF770 ZNF629 PPA2 IFIT2 DTWD1 PRKAB1 AKR1A1 RAB15 SMARCA2 BSPRY SSBP2 TSPAN3 ILK LINS1 ARL5B TSPAN9 DEDD2 ASPNAT

Column: 41467_2025_67611_MOESM12_ESM.xlsx-Sheet1-Suppl_Data-10_Common_differentially_down-regulated_genes_in_high_vs_low_Mecom_MECOM_mouse_KME_AML_cells_and_human_AML_from_4_public_databases
Genes (50): TIGAR PIK3IP1 PSAT1 TEF CCND1 UXS1 SGSM1 ATG9B MYO10 OSBPL5 TMEM119 ABCC8 CACNA2D2 BHLHA15 FNDC3B KIAA1671 MTRR FBLIM1 PHKA2 SOX13 BCAR3 TMED9 DEF8 PCED1B WNT10B RCN3 NRXN1 P4HB PDIA4 PMP22 PHKG1 RIC3 SSR4 TDRD9 GNG12 KANK3 SPIRE1 PLPP2 CST7 SCO2 NCK2 PRAG1 SLC7A2 P2RY2 RASGRF2 GPX3 SLC13A5 IGFBP4 ZNF704 EML4

Column: 41467_2025_67611_MOESM21_ESM.xlsx-Figure_1M-Unnamed_1; 41467_2025_67611_MOESM21_ESM.xlsx-Figure_1N-Unnamed_1; 41467_2025_67611_MOESM21_ESM.xlsx-Suppl_Fig_1K-Unnamed_1
Genes (5): MPP1 MPP4 MPP2 MPP3 LCK
